Paper: PMC9117997
Gene lists read by software from the paper's tables and supplementary files (Rummagene). Names were converted to human gene symbols, whatever the organism studied; row order is not kept.

Column: 41580_2022_Article_490.nxml--Gene
Caption: by the ever-growing list of human diseases linked to dysfunction of phosphoinositide-metabolizing enzymes (Tables 2,**3**)  Phosphoinositide kinases in human diseaseFAM126APIK3CAPIK3CBPIK3CDPIK3CGPIK3R1PIK3R2PIK3R5PIK3C2APIK3C2BPIK3C3PIP4K2A, PIP4K2B, PIP4K2CPIP5K1CPIP5K3
Genes (13): HYCC1, PIK3C2A, PIK3C2B, PIK3C3, PIK3CA, PIK3CB, PIK3CD, PIK3CG, PIK3R1, PIK3R2, PIK3R5, PIKFYVE, PIP5K1C
